Paper: PMC6405289
Gene lists read by software from the paper's tables and supplementary files (Rummagene). Names were converted to human gene symbols, whatever the organism studied; row order is not kept.

Column: NIHMS1517594-supplement-2.xlsx-Supp_Table_1A_CNAvsmRNA-Unnamed_1
Caption: and DNA methylation changes in complement genes in COADREAD (provided as an example in **Tables S1A and S1B**)
Genes (39): C1QA, C1QBP, C1RL, C1S, C2, C3, C3AR1, C4A, C4BPA, C4BPB, C5, C5AR1, C5AR2, C6, C7, C8G, C9, CALR, CD46, CD55, CD93, CFB, CFH, CFHR1, CFHR3, CFI, CFP, CLU, CPN1, CPN2, CR1, CR2, FCN1, ITGAM, ITGAX, MASP1, MASP2, SERPING1, VSIG4

Column: NIHMS1517594-supplement-2.xlsx-Supp_Table_1B_methylvsmRNA-Gene
Caption: and DNA methylation changes in complement genes in COADREAD (provided as an example in **Tables S1A and S1B**)
Genes (39): C1QA, C1QBP, C1R, C1RL, C1S, C2, C3, C3AR1, C4A, C4BPA, C4BPB, C5, C5AR1, C6, C7, C8G, C9, CALR, CD46, CD55, CD59, CD93, CFB, CFD, CFH, CFI, CLU, CPN1, CPN2, CR1, CR2, FCN1, FCN3, ITGAM, ITGAX, MASP1, MASP2, SERPING1, VTN

Column: NIHMS1517594-supplement-2.xlsx-Supp_Table_1D_Mutsig2CV-Mutsig2CV_data
Caption: and DNA methylation changes in complement genes in COADREAD (provided as an example in **Tables S1A and S1B**)
Genes (11): C1QA, C1RL, C1S, C4BPA, C6, CD55, CD93, CFI, CPN2, CR1, CR2

Column: NIHMS1517594-supplement-4.xlsx-Supp_Table_3C_Hypoxia_Signature-Hypoxia_Signature_Li_et_al_2014
Caption: as the most differentially expressed pathway between these two groups of patients (Figure 3A; **Tables S3A and S3C)**
Genes (44): ADM, BNIP3, BNIP3L, CA12, CA9, CDKN1A, CP, CXCR4, DDIT4, EDN1, EDN2, EGLN1, EGLN3, ENO1, ERO1A, FLT1, GAPDH, HK1, HMOX1, IGFBP3, LDHA, LOX, MIF, MXI1, NDRG1, P4HA1, P4HA2, PDK1, PFKFB3, PFKFB4, PGAM1, PGK1, PIM1, PLOD1, RORA, SERPINE1, SLC2A1, STC2, TFR2, TFRC, TGFA, TGFB3, TMEM45A, VEGFA

Column: NIHMS1517594-supplement-4.xlsx-Supp_Table_3D_Hypoxia_Signature-Hypoxia_Signature_Buffa_et_al_2010
Caption: as the most differentially expressed pathway between these two groups of patients (Figure 3A; **Tables S3A and S3C)**
Genes (51): ACOT7, ADM, AK3, ALDOA, ANKRD37, ANLN, BNIP3, CA9, CDKN3, CHCHD2, CORO1C, CTSV, DDIT4, ENO1, ESRP1, GAPDH, GPI, HILPDA, HK2, KIF20A, KIF4A, LDHA, LRRC42, MAD2L2, MAP7D1, MCTS1, MIF, MRGBP, MRPL13, MRPL15, MRPS17, NDRG1, P4HA1, PFKP, PGAM1, PGK1, PNP, PSMA7, PSRC1, SEC61G, SHCBP1, SLC16A1, SLC25A32, SLC2A1, TPI1, TUBA1B, TUBA1C, TUBB6, UTP11, VEGFA, YKT6

Column: NIHMS1517594-supplement-4.xlsx-Supp_Table_3E_Hypoxia_Signature-Hypoxia_Signature_Winter_et_al_2007_-_Upregulated_genes
Caption: as the most differentially expressed pathway between these two groups of patients (Figure 3A; **Tables S3A and S3C)**
Genes (93): ADORA2B, AK3, ALDOA, ANGPTL4, ANKRD37, ANKRD9, ANLN, B4GALT2, BCAR1, BMS1, BNIP3, CA12, CA9, CDC50B, CDCA4, COL4A5, CORO1C, CXCL8, DPM2, ECE2, EIF2S1, GAPDH, GEMIN2, GMFB, GPN3, GSS, HAUS2, HES2, HILPDA, HOMER1, IGF2BP2, KCTD11, KRT17, LDHA, LDLR, METTL22, MNAT1, MRGBP, MRPL14, MRPS17, MTX1, NDRG1, NME1, NTMT1, NUDT15, P4HA1, PAWR, PDZD11, PEDS1, PFKFB4, PGAM4, PGF, PGK1, PLAU, PLEKHG3, PPARD, PPM1J, PPP4R1, PSMA7, PSMB7, PSMD2, PTGFRN, PVR, PYGL, RAN, RNF24, RNPS1, RUVBL2, S100A10, S100A3, S100A9, SLC16A1, SLC2A1, SLC6A8, SLCO1B3, SLIRP, SNX24, SPTB, TANC2, TEAD4, TFAP2C, TIMM23, TMTC3, TNS4, TPBG, TPD52L2, TPI1, TRMT5, TUBB2A, VAPB, VEGFA, VEZT, XPO5

Column: NIHMS1517594-supplement-4.xlsx-Supp_Table_3F_Hypoxia_Signature-Hypoxia_Signature_Winter_et_al_2007_-_Downregulated_genes_only
Caption: as the most differentially expressed pathway between these two groups of patients (Figure 3A; **Tables S3A and S3C)**
Genes (52): ABCB1, ARHGAP1, ARHGEF6, ARL6IP5, ATM, ATP8A1, ATP8B1, BCL2, CCL19, CD28, CD48, CD79A, CELF2, DOCK2, ENPP2, EVI2A, EVI2B, FBLN5, FLI1, FRZB, GIMAP1, GIMAP7, GYPC, HLA-DOB, ICAM2, IKZF1, IL16, INPP5D, IRAG2, IRF8, ISCU, ITGB2, ITM2A, KLHDC1, LMO2, NCKAP1L, PARM1, PBXIP1, PTPRC, RGS5, RHOH, RIPOR2, RUBCNL, SLC25A2, SYCP3, SYNE1, SYNPO2, SYNRG, TLR7, TNRC6B, TRAPPC10, WIPF1

Column: NIHMS1517594-supplement-4.xlsx-Supp_Table_3G_Hypoxia_Signature-Hypoxia_Signature_Winter_et_al_2007_All_genes
Caption: as the most differentially expressed pathway between these two groups of patients (Figure 3A; **Tables S3A and S3C)**
Genes (145): ABCB1, ADORA2B, AK3, ALDOA, ANGPTL4, ANKRD37, ANKRD9, ANLN, ARHGAP1, ARHGEF6, ARL6IP5, ATM, ATP8A1, ATP8B1, B4GALT2, BCAR1, BCL2, BMS1, BNIP3, CA12, CA9, CCL19, CD28, CD48, CD79A, CDC50B, CDCA4, CELF2, COL4A5, CORO1C, CXCL8, DOCK2, DPM2, ECE2, EIF2S1, ENPP2, EVI2A, EVI2B, FBLN5, FLI1, FRZB, GAPDH, GEMIN2, GIMAP1, GIMAP7, GMFB, GPN3, GSS, GYPC, HAUS2, HES2, HILPDA, HLA-DOB, HOMER1, ICAM2, IGF2BP2, IKZF1, IL16, INPP5D, IRAG2, IRF8, ISCU, ITGB2, ITM2A, KCTD11, KLHDC1, KRT17, LDHA, LDLR, LMO2, METTL22, MNAT1, MRGBP, MRPL14, MRPS17, MTX1, NCKAP1L, NDRG1, NME1, NTMT1, NUDT15, P4HA1, PARM1, PAWR, PBXIP1, PDZD11, PEDS1, PFKFB4, PGAM4, PGF, PGK1, PLAU, PLEKHG3, PPARD, PPM1J, PPP4R1, PSMA7, PSMB7, PSMD2, PTGFRN, PTPRC, PVR, PYGL, RAN, RGS5, RHOH, RIPOR2, RNF24, RNPS1, RUBCNL, RUVBL2, S100A10, S100A3, S100A9, SLC16A1, SLC25A2, SLC2A1, SLC6A8, SLCO1B3, SLIRP, SNX24, SPTB, SYCP3, SYNE1, SYNPO2, SYNRG, TANC2, TEAD4, TFAP2C, TIMM23, TLR7, TMTC3, TNRC6B, TNS4, TPBG, TPD52L2, TPI1, TRAPPC10, TRMT5, TUBB2A, VAPB, VEGFA, VEZT, WIPF1, XPO5

Column: NIHMS1517594-supplement-4.xlsx-SuppTable_3H_Hypoxia_Signature-Hypoxia_Signature_Winter_et_al_2007_-_Hypoxia_asssociated_genes_from_literature_as_stated_in_Winter_et_al_manuscript
Caption: as the most differentially expressed pathway between these two groups of patients (Figure 3A; **Tables S3A and S3C)**
Genes (235): ABCB1, ACAT1, ADM, ADORA2B, AK2, AK3, ALDH1A1, ALDH1A3, ALDOA, ALDOC, ANGPT2, ANGPTL4, ANXA1, ANXA2, ANXA5, ARHGAP5, ARSL, ART1, BACE2, BATF3, BCL2L1, BCL2L2, BHLHE40, BHLHE41, BIK, BIRC2, BNIP3, BNIP3L, BPI, BTG1, CA12, CA9, CALD1, CCNG2, CCT6A, CD99, CDKN1A, CDKN1B, CITED2, CLK1, CNOT7, COL4A5, COL5A1, COL5A2, COL5A3, CP, CTSD, CXCL8, CXCR4, DDIT3, DDIT4, DKC1, DR1, EDN1, EDN2, EFNA1, EGF, EGR1, EIF4A3, ELF3, ELL2, ENG, ENO1, ENO3, ENPEP, EPO, ERRFI1, ETS1, F3, FABP5, FGF3, FKBP4, FLT1, FN1, FOS, FTL, GAPDH, GBE1, GLRX, GPI, GPRC5A, HAP1, HBP1, HDAC1, HDAC9, HERC3, HERPUD1, HGF, HIF1A, HILPDA, HK1, HK2, HLA-DQB1, HMOX1, HMOX2, HSPA5, HSPD1, HSPH1, HYOU1, ICAM1, ID2, IFI27, IGF2, IGFBP1, IGFBP2, IGFBP3, IGFBP5, IL6, INSIG1, IRF6, ITGA5, JUN, KDR, KRT14, KRT18, KRT19, LDHA, LDHB, LEP, LGALS1, LONP1, LOX, LRP1, MAP4, MET, MIF, MMP13, MMP2, MMP7, MPI, MT-CO1, MT-CO2, MUC1, MXI1, NDRG1, NFIL3, NFKB1, NFKB2, NOS1, NOS2, NOS3, NR3C1, NR4A1, NSG1, NT5E, ODC1, P4HA1, P4HA2, PAICS, PDGFB, PDK3, PFKFB1, PFKFB3, PFKFB4, PFKL, PGAM1, PGF, PGK1, PGK2, PGM1, PIM1, PIM2, PKM, PLAU, PLAUR, PLIN2, PLOD2, PNN, PNP, POLM, PPARA, PPAT, PROK1, PSMA3, PSMD9, PTGS1, PTGS2, QSOX1, RBPJ, RELA, RIOK3, RNASEL, RPL36A, RRP9, SAT1, SERPINB2, SERPINE1, SGSM2, SIAH2, SIN3A, SIRPA, SLC16A1, SLC16A2, SLC20A1, SLC2A1, SLC2A3, SLC3A2, SLC6A16, SLC6A6, SLC6A8, SORL1, SPP1, SRSF6, STC2, SYT7, TBPL1, TCEAL1, TEK, TF, TFF3, TFRC, TGFA, TGFB1, TGFB3, TGFBI, TGM2, TH, THBS1, THBS2, TIMM17A, TNFAIP3, TP53, TPBG, TPD52, TPI1, TXN, TXNIP, UMPS, VEGFA, VEGFB, VEGFC, VIM, VPS11, XRCC6, ZNRD2

Column: NIHMS1517594-supplement-4.xlsx-Supp_Table_3I_Hypoxia_Signature-Hypoxia_Signature_Eustace_et_al_2013
Caption: as the most differentially expressed pathway between these two groups of patients (Figure 3A; **Tables S3A and S3C)**
Genes (26): ALDOA, ANGPTL4, ANLN, BNC1, CA9, CDKN3, COL4A6, DCBLD1, ENO1, FOSL1, GNAI1, HILPDA, KCTD11, KRT17, LDHA, MRGBP, MRPS17, P4HA1, PGAM1, PGK1, SACK1B, SDC1, SLC16A1, SLC2A1, TPI1, VEGFA

Column: NIHMS1517594-supplement-3.xlsx-Supp_Table_2A_Hotnet2-Unnamed_2
Caption: complement network and several datasets containing more than one mutated complement network (Figure 2A; **Table S2A**)
Genes (16): ADAMTS13, ADM, AHNAK, ALPP, APOB, C1R, C2, C3, C4BPA, C5, C8A, CALCR, CD209, CFH, CR1, FCN2

Column: NIHMS1517594-supplement-3.xlsx-Supp_Table_2A_Hotnet2-Unnamed_4
Caption: complement network and several datasets containing more than one mutated complement network (Figure 2A; **Table S2A**)
Genes (25): APOA4, C4BPA, C4BPB, C5, C6, C7, C8A, C8B, C9, CALCRL, CCL1, CD55, CFB, CPN2, DMP1, ELN, F7, F8, FBN1, FCN2, GAS6, IFNA1, ITGAM, KRT1, MASP2

Column: NIHMS1517594-supplement-3.xlsx-Supp_Table_2A_Hotnet2-Unnamed_5
Caption: complement network and several datasets containing more than one mutated complement network (Figure 2A; **Table S2A**)
Genes (20): C4BPB, C6, C7, C8A, C8B, CD55, CDKN2A, CFH, COL1A2, CPN1, F5, F8, F9, FBN1, GAS6, HSPG2, IRF9, MASP1, MBL2, MERTK

Column: NIHMS1517594-supplement-3.xlsx-Supp_Table_2A_Hotnet2-Unnamed_6
Caption: complement network and several datasets containing more than one mutated complement network (Figure 2A; **Table S2A**)
Genes (21): C7, C8B, C9, CDKN2AIP, CFHR1, CFI, COL1A2, COL5A1, CPN2, CR1, F5, F8, F9, GAD2, GM2A, ITGAX, LMAN1, MASP2, MMP13, MMRN1, NID2

Column: NIHMS1517594-supplement-3.xlsx-Supp_Table_2A_Hotnet2-Unnamed_7
Caption: complement network and several datasets containing more than one mutated complement network (Figure 2A; **Table S2A**)
Genes (19): C8A, C8G, C9, CEBPZ, CFB, CFI, COL5A3, CPN1, CR2, F5, F8, GPLD1, LAMA1, LMAN1, MCFD2, OGA, PROC, PROS1, SERPING1

Column: NIHMS1517594-supplement-3.xlsx-Supp_Table_2A_Hotnet2-Unnamed_8
Caption: complement network and several datasets containing more than one mutated complement network (Figure 2A; **Table S2A**)
Genes (16): C8B, C9, CFH, CPN1, CR1, DMP1, F5, F8, F9, GM2A, MMRN1, NASP, OGA, PAPPA, PROS1, VWF

Column: NIHMS1517594-supplement-3.xlsx-Supp_Table_2A_Hotnet2-Unnamed_9
Caption: complement network and several datasets containing more than one mutated complement network (Figure 2A; **Table S2A**)
Genes (13): C9, CFP, CPN1, CPN2, CR2, F8, F9, GGCX, GPAA1, LBP, PROC, PROS1, TYRO3

Column: NIHMS1517594-supplement-3.xlsx-Supp_Table_2A_Hotnet2-Unnamed_10
Caption: complement network and several datasets containing more than one mutated complement network (Figure 2A; **Table S2A**)
Genes (12): CERS2, CFB, CPN2, CR1, CUL9, F9, GPLD1, LMAN1, OGA, PROS1, TYRO3, VWF

Column: NIHMS1517594-supplement-3.xlsx-Supp_Table_2A_Hotnet2-Unnamed_11
Caption: complement network and several datasets containing more than one mutated complement network (Figure 2A; **Table S2A**)
Genes (8): CFH, DCP2, GGCX, LMAN1, MMRN1, OGA, PIGK, VWF

Column: NIHMS1517594-supplement-3.xlsx-Supp_Table_2A_Hotnet2-Unnamed_12
Caption: complement network and several datasets containing more than one mutated complement network (Figure 2A; **Table S2A**)
Genes (6): CFHR1, DDX4, LMAN1, MMRN1, PIGT, PROS1

Column: NIHMS1517594-supplement-3.xlsx-Supp_Table_2A_Hotnet2-Unnamed_13
Caption: complement network and several datasets containing more than one mutated complement network (Figure 2A; **Table S2A**)
Genes (5): CFI, DICER1, LUM, PHYH, TNFRSF11B

Column: NIHMS1517594-supplement-3.xlsx-Supp_Table_2A_Hotnet2-Unnamed_14
Caption: complement network and several datasets containing more than one mutated complement network (Figure 2A; **Table S2A**)
Genes (5): CFP, DSCAML1, MCFD2, PROS1, VWF

Column: NIHMS1517594-supplement-3.xlsx-Supp_Table_2B-Complement_gene_subsets_used_for_analysis_Adaptep_from_Ricklin_et_al_2010
Caption: complement network and several datasets containing more than one mutated complement network (Figure 2A; **Table S2A**)
Genes (10): C2, C3, C4A, C5, C6, C7, C8A, C8B, C8G, C9

Column: NIHMS1517594-supplement-3.xlsx-Supp_Table_2B-Unnamed_2
Caption: complement network and several datasets containing more than one mutated complement network (Figure 2A; **Table S2A**)
Genes (12): C1QA, CFHR1, CFHR2, CFHR3, CFHR4, CFHR5, CFP, CRP, FCN1, FCN2, FCN3, MBL2

Column: NIHMS1517594-supplement-3.xlsx-Supp_Table_2B-Unnamed_4
Caption: complement network and several datasets containing more than one mutated complement network (Figure 2A; **Table S2A**)
Genes (8): C1R, C1RL, C1S, CFB, CFD, CFI, MASP1, MASP2

Column: NIHMS1517594-supplement-3.xlsx-Supp_Table_2B-Unnamed_6
Caption: complement network and several datasets containing more than one mutated complement network (Figure 2A; **Table S2A**)
Genes (10): C1QBP, C3AR1, C5AR1, C5AR2, CD93, CR1, CR2, ITGAM, ITGAX, VSIG4

Column: NIHMS1517594-supplement-3.xlsx-Supp_Table_2B-Unnamed_8
Caption: complement network and several datasets containing more than one mutated complement network (Figure 2A; **Table S2A**)
Genes (12): C4BPA, C4BPB, CALR, CD46, CD55, CD59, CFH, CLU, CPN1, CPN2, SERPING1, VTN

Column: NIHMS1517594-supplement-3.xlsx-Supp_Table_2I_Mut_Gene_load-Unnamed_0; NIHMS1517594-supplement-3.xlsx-Supp_Table_2J_Mut_Gene_no_load-Unnamed_0
Caption: complement network and several datasets containing more than one mutated complement network (Figure 2A; **Table S2A**)
Genes (50): C1QA, C1QBP, C1R, C1RL, C1S, C2, C3, C3AR1, C4BPA, C4BPB, C5, C5AR1, C5AR2, C6, C7, C8A, C8B, C8G, C9, CALR, CD46, CD55, CD59, CD93, CFB, CFH, CFHR1, CFHR2, CFHR3, CFHR4, CFHR5, CFI, CFP, CLU, CPN1, CPN2, CR1, CR2, CRP, FCN1, FCN2, FCN3, ITGAM, ITGAX, MASP1, MASP2, MBL2, SERPING1, VSIG4, VTN

Column: NIHMS1517594-supplement-3.xlsx-Supp_Table_2K_Amp_Gene_load-Unnamed_0; NIHMS1517594-supplement-3.xlsx-Supp_Table_2L_Amp_Gene_no_load-Unnamed_0; NIHMS1517594-supplement-3.xlsx-Supp_Table_2R_PANCAN_Mut_Genes-Unnamed_1; NIHMS1517594-supplement-3.xlsx-Supp_Talbe_2S_PANCAN_AMP_Genes-Unnamed_1; NIHMS1517594-supplement-3.xlsx-Supp_Table_2U_Mutations-gene; and 2 more
Caption: complement network and several datasets containing more than one mutated complement network (Figure 2A; **Table S2A**)
Genes (52): C1QA, C1QBP, C1R, C1RL, C1S, C2, C3, C3AR1, C4A, C4BPA, C4BPB, C5, C5AR1, C5AR2, C6, C7, C8A, C8B, C8G, C9, CALR, CD46, CD55, CD59, CD93, CFB, CFD, CFH, CFHR1, CFHR2, CFHR3, CFHR4, CFHR5, CFI, CFP, CLU, CPN1, CPN2, CR1, CR2, CRP, FCN1, FCN2, FCN3, ITGAM, ITGAX, MASP1, MASP2, MBL2, SERPING1, VSIG4, VTN

Column: NIHMS1517594-supplement-3.xlsx-Supp_Table_2M_Del_Gene_load-Unnamed_0; NIHMS1517594-supplement-3.xlsx-Supp_Table_2N_Del_Gene__noload-Unnamed_0
Caption: complement network and several datasets containing more than one mutated complement network (Figure 2A; **Table S2A**)
Genes (34): C1QA, C1QBP, C1R, C1RL, C1S, C2, C3, C3AR1, C4A, C5AR1, C5AR2, C6, C7, C8A, C8B, C8G, C9, CD59, CD93, CFB, CFD, CFI, CFP, CLU, CPN1, CPN2, FCN1, FCN2, FCN3, MASP1, MASP2, MBL2, VSIG4, VTN

Column: NIHMS1517594-supplement-3.xlsx-Supp_Table_2T_PANCAN_DEL_Genes-Unnamed_1
Caption: complement network and several datasets containing more than one mutated complement network (Figure 2A; **Table S2A**)
Genes (50): C1QA, C1QBP, C1R, C1RL, C1S, C2, C3, C3AR1, C4A, C4BPA, C4BPB, C5, C5AR1, C5AR2, C6, C7, C8A, C8B, C8G, C9, CALR, CD46, CD55, CD59, CD93, CFB, CFD, CFH, CFHR1, CFHR2, CFHR3, CFHR4, CFHR5, CFI, CFP, CLU, CPN1, CPN2, CR1, CR2, CRP, FCN1, FCN2, FCN3, MASP1, MASP2, MBL2, SERPING1, VSIG4, VTN
